Source: Rummagene, which extracts columns of genes from supplementary tables. Genes are given as human symbols even where the study used another organism, and not in the table's order.

Genes (17): RPS20, RPS28, RPS21, RPS5, RPS19, RPS26, RPS29, RPS18, PSMD1, RPS23, RPS25, RPS27, RPS16, RPS17, RPS13, RPS15, RPS24
Column: Data_Sheet_1.docx-0-
Caption: the relevant CPG databases and repositories for eligible CPGs (refer to search strategy in **Supplement 1**)  Click here for additional data file

Paper: PMC9424847
